Paper: PMC11297236
Gene lists read by software from the paper's tables and supplementary files (Rummagene). Names were converted to human gene symbols, whatever the organism studied; row order is not kept.

Column: 41598_2024_Article_68945.nxml-Table_1-Unnamed_0
Genes (30): BCL2, BCL2L11, BMP2, CCND1, CCND2, CLU, E2F1, ETV1, GJA1, GPR137B, HIF1A, ICAM1, IRF2, ITGB8, LDLR, MAP3K12, MMP2, NABP1, NPAS3, PPARG, PRKG1, PTPRO, SIRPA, SMAD7, TNFSF13, TP53INP1, UBE2C, VEGFA, WEE1, ZNFX1

Column: 41598_2024_Article_68945.nxml-Table_2-GENE
Genes (6): BCL2L11, CCND1, PTPRO, TP53INP1, VEGFA, WEE1
